Paper: PMC3575489 (part 4 of 4)
Source: Rummagene, which extracts columns of genes from supplementary tables. Genes are given as human symbols even where the study used another organism, and not in the table's order.

Column: pone.0056761.s009.xls-genesets-Unnamed_96
Genes (51): ADRA1B, CXCL1, DNAJA1, GDF10, HAS1, IGFBP4, IL23A, IL23R, ITGA2B, ITGB4, ITGB8, KLRG1, LHCGR, MADCAM1, MARK4, MMP7, NDUFS5, NEUROG1, NR4A2, NRP1, PDE3A, PDHX, PKP1, PPP2CB, PRKCZ, PTPA, RAC1, RBL2, RHOB, RORB, RPS2, SERPINI2, SFN, SLC25A5, SMAD2, SMARCB1, SNPH, STAT3, TLR2, TNF, TNFAIP2, TNFSF12, TOP3B, TP53, TREX1, TUBB2B, UNC5C, UTS2, VIPR2, XDH, ZYX

Column: pone.0056761.s009.xls-genesets-Unnamed_97
Genes (46): ADGRV1, AKT1, CXCL12, CXCL5, FAS, GDF11, IL11, IL24, ITGA3, JUN, KCMF1, LEPR, MAG, MMP9, NCAM1, NDUFS6, NEUROG2, NRP2, NUMB, PDE3B, PDIA2, PKP3, PPP2R1A, PRKCA, PRKDC, RAC1, RHEB, RIPK1, RORC, RPS2, SLC25A6, SLC29A1, SMAD3, SNCA, SORCS1, SPINT2, TLR3, TNFSF13, TOLLIP, TP53, TP73, TREX2, TUBB4B, VAV1, VEGFA, XCR1

Column: pone.0056761.s009.xls-genesets-Unnamed_98
Genes (44): BAX, CCN1, CD244, FASLG, GDF2, IL12A, IL26, IL4, ITGA4, ITGB1BP1, KCNMA1, KDR, LIF, MBNL1, MPO, MPZ, MYLK, NDUFS7, NEUROG3, NUDT6, NUMBL, PDPK1, PLAU, PPP2R1B, PRKCA, PRKG1, RAC1, RHOA, RPS2, RXRA, SELE, SLC2A1, SMAD5, SORCS2, SPOCK1, STAT1, SURF1, TLR4, TNFSF13B, TRAF6, TREX1, TUBB3, UNG, YWHAH

Column: pone.0056761.s009.xls-genesets-Unnamed_99
Genes (41): BCL2, CD14, CXCL13, DAB2, GDF3, IFNL2, IGSF1, IL12B, IL4R, ITGA5, KHDRBS3, LAMA1, LIFR, MBP, MPZL1, MYLK2, NDUFS8, NHLH1, PAX5, PDGFA, PFKL, PGD, PNN, PPP2R2A, PRKCB, PRKG2, RAC2, RPS20, RPS6, RXRB, SELL, SLC2A11, SMAD6, SSTR1, STAT3, TADA3, TLR6, TNFSF14, TOP2A, UBE2A, UNG

Column: pone.0056761.s009.xls-genesets-Unnamed_100
Genes (43): ADRB1, BMP2, DCTN2, EIF2AK2, GJA1, IFNL3, IL13, IL2, IL5, ITGA6, KAT2B, LAMA2, LILRB1, MDK, MSRA, NCAM1, NDUFA2, NDUFV1, NHLH2, NOS1, PDGFB, PFKM, PHGDH, PPFIA1, PPP2R2B, PRKCD, RAC3, RPS21, RPS6KA1, RXRG, SELPLG, SLC33A1, SMAD7, SSTR2, THBS1, TLR7, TNF, TNFSF15, TP53, TUBB6, UBE2B, UCP1, XPA

Column: pone.0056761.s009.xls-genesets-Unnamed_101
Genes (43): AGTR2, CDK2, CXCL14, CXCL8, DDX11, FOXP3, GJA10, HTRA2, IFNLR1, IL15, IL6, ITGA7, LAMA3, LILRB2, MEF2C, MT1G, NCAM2, NDUFV2, NLGN1, NOS2, PDGFD, PDPK1, PFKP, PHYH, PPFIA2, PPP2R2C, PRKCE, RAF1, RPS23, RPS6KB1, SERPINE1, SIX3, SLC35B1, SMAD9, SSTR3, THBS3, TLR8, TNFRSF10B, TNFSF18, TUBB8, UBE2I, UCP2, XPC

Column: pone.0056761.s009.xls-genesets-Unnamed_102
Genes (39): CDKN1A, FASLG, GJA3, IFNL1, IL15RA, ISLR, ITGA7, KLF6, KMT2A, LAMA4, LILRB3, LTBP2, MT3, NDUFV3, NEGR1, NLGN1, NOS3, PECAM1, PHKA1, PLOD1, PPP3CA, PRKCG, PSENEN, PSORS1C1, PTK7, RPS24, SH2D1B, SHC1, SLC6A11, SMURF1, SNW1, SOD1, SSTR4, THBS4, TLR9, TNFSF4, UBE2N, UCP3, XRCC1

Column: pone.0056761.s009.xls-genesets-Unnamed_103
Genes (42): CD70, CDKN1A, CLEC2D, COL1A1, CSF1, DHPS, GJA4, IL1A, IL2RA, ITGA11, ITGA8, KPNB1, LAMA5, MOG, NEO1, NLGN1, NTSR1, PF4, PHKA2, POFUT1, PPA1, PPOX, PPP3CB, PRKCH, RPS25, SELE, SH3BP2, SLC6A12, SMURF2, SOS1, SPHK1, SRCAP, SYN1, TESMIN, TMEM97, TNF, TP53, TSPAN6, TWF1, UBE2V2, UQCR10, XRCC2

Column: pone.0056761.s009.xls-genesets-Unnamed_104
Genes (42): CXCL16, DKC1, FOS, GJA5, IFIH1, IL1B, IL2RB, ITGA2, ITGA9, LAMB1, LARP6, LY6E, MAP3K6, MPZ, MYB, NLGN1, NLGN2, OXTR, PGF, PHKB, PPA2, PPARG, PPP3CC, PRDX2, PRKCI, PTP4A1, RPS26, SELL, SHC1, SLC6A2, SP1, SRF, SYN2, TEK, TGFB1I1, TNFAIP3, TNFSF8, TP53BP2, TSPAN3, UNG, UQCR11, XRCC3

Column: pone.0056761.s009.xls-genesets-Unnamed_105
Genes (39): DLEC1, GJC1, HSF1, IL2RA, IL2RG, ITGA2B, ITGAE, LAMB2, LY96, MCOLN2, MIF, MT3, MYC, NLGN2, NOTCH2, P2RX1, PHKG1, PLAU, PPP3R1, PRDX5, PRKCQ, PSEN1, PTP4A2, RPS26, SDHA, SELP, SHC2, SYN3, TCL1A, TFDP1, TFPI, THRA, TNFRSF10A, TNFSF9, TP73, TSPAN5, UNG, UQCRB, XRCC4

Column: pone.0056761.s009.xls-genesets-Unnamed_106
Genes (40): CXCL2, DLG3, GJA8, ICAM1, IL2RG, IL3, ITGA4, ITGAL, LAMB3, LOX, MADD, MED13, MTSS1, NCAM1, NLGN3, NOTCH2, NR3C2, P2RX2, PHKG2, PLG, PRICKLE1, PRKCZ, PSEN2, PTPN1, QDPR, RPS26, SDHB, SERF2, SHC3, SYT1, TCL1B, TFPI2, TGFB1, TNFRSF10B, TNFRSF12A, TP63, UQCRC1, VEGFA, XAB2, XRCC5

Column: pone.0056761.s009.xls-genesets-Unnamed_107
Genes (39): DNAJA2, GJB1, IL3, IL31RA, ITGA5, ITGAM, LAMB4, LRP1, MAP3K20, MAPK14, METTL1, NAB2, NCF1, NDUFA2, NOTCH2, NRCAM, P2RX3, PIK3CA, PLXDC1, PRICKLE2, PSENEN, PTEN, PTPN11, QSOX1, RPS27, SDHC, SHC4, SPG7, TACR1, TGFB2, THBD, THRAP3, TIRAP, TNFRSF1A, TPBG, TRAF2, UQCRC2, VEGFB, XPA

Column: pone.0056761.s009.xls-genesets-Unnamed_108
Genes (36): CD40, CXCL3, GJB2, HSD17B6, IL3RA, IL4, ITGA8, ITGAV, LAMC1, MARCO, MDK, MED24, NCF2, NCOA6, NOD1, NRCAM, NRXN1, P2RX4, PIK3CB, PPBP, PRKACA, PTCH1, PTPN12, RAB13, RPS27, SDHD, SOS1, SPN, TGFB3, THBS1, TLR4, TRAF4, TSKU, UQCRFS1, UTP20, XPC

Column: pone.0056761.s009.xls-genesets-Unnamed_109
Genes (35): CD27, GJB3, HBEGF, IL4, IL5RA, ITGA9, ITGAX, LAMC2, LSR, MED16, MERTK, NDN, NFKBIA, NOD2, NRCAM, NRXN2, P2RX5, PIK3CD, PRKACB, PRL, PTCRA, PTPN13, RAB3B, RDH16, RPS27A, SOS2, TCIRG1, TGFBR1, THBS1, TIMP1, TOLLIP, TRAF5, TSPAN2, UQCRH, XRCC1

Column: pone.0056761.s009.xls-genesets-Unnamed_110
Genes (33): DUSP22, GJB4, IL4R, IL6, ITGAL, ITGB1, LAMC3, LYPD1, MED30, MKNK2, NELL1, NME5, NOS2, NRXN3, P2RX7, PAX2, PIK3CG, PRKACG, PROK1, PTPN18, RBPJ, RHOA, RPS27A, RRM2B, SYK, TGFBR2, THBS2, TNF, TNFSF10, TSC1, TXN, UQCR10, XRCC2

Column: pone.0056761.s009.xls-genesets-Unnamed_111
Genes (33): CXCL5, E4F1, GJB5, IL5, IL6R, ITGAM, ITGB1, MAP2K6, MPL, NEUROD1, NOS1, NR3C2, OCLN, P2RX6, PAX5, PIK3R1, PRKCA, PROK2, PTPN2, RBPJL, RPS27L, RRAS, SARDH, THBS1, THBS4, THRB, TNF, TNFAIP3, TNFSF14, TSC2, UBE3A, UQCR11, XRCC3

Column: pone.0056761.s009.xls-genesets-Unnamed_112
Genes (34): CXCR2, FASLG, GJB6, IL5RA, ITGAV, ITGB2, MAP2K1, MAP4K4, MS4A3, NEUROD2, NOS2, PAX6, PDCD1, PDE1A, PIK3R2, PRKCB, PTAFR, PTEN, PTPN3, RFNG, RPS28, RRAS2, S1PR2, SDHA, THBS2, TNFRSF10A, TNFRSF10C, TRIM24, TSHR, TSPAN6, UQCRB, VASP, WASL, XRCC4

Column: pone.0056761.s009.xls-genesets-Unnamed_113
Genes (35): CXCL6, EDN1, GJB7, IL6, IL9R, ITGAX, ITGB3, MAPK1, MAPK7, MYD88, NEUROD4, NOS3, PCDHB10, PDCD1LG2, PDE1B, PF4, PIK3R3, PRKCG, PTGS1, PTPN4, RPS28, RUNX1, SDHD, SPTAN1, THBS3, TNFRSF10B, TNFRSF10D, TRADD, TRERF1, TSPAN3, UQCRC1, VNN1, WNT1, WT1, XRCC5

Column: pone.0056761.s009.xls-genesets-Unnamed_114
Genes (31): EDNRA, GJC1, IL6R, INSIG1, ITGB2, ITGB4, MAPK10, MDK, NEUROG1, NOX5, NPR2, PCDHB10, PDE1C, PECAM1, PIK3R5, PRKX, PTGS2, PTPN6, RPS29, SEL1L, SPR, SRC, THBS4, TNFRSF10C, TNFRSF11B, TRAF5, TRIP4, TYRO3, UQCRC2, VNN2, YWHAH

Column: pone.0056761.s009.xls-genesets-Unnamed_115
Genes (31): EGF, FAS, GJE1, IL6ST, INSL4, ITGB3, ITGB5, MAPK3, MED1, NEUROG2, NQO1, NTSR2, PCDHB10, PDGFRA, PKLR, PTN, PTPN7, PTPRC, PTX3, REG3G, RPS3, SH2D1A, SRD5A1, SYMPK, TNF, TNFRSF10D, TRAF6, UQCRFS1, VDR, WASF1, ZFYVE21

Column: pone.0056761.s009.xls-genesets-Unnamed_116
Genes (28): EGFR, HDAC1, IL7, IRF2, ITGB3BP, ITGB6, MAPK8, NEUROG3, NUDT1, OSMR, PCDHB11, PDGFRB, PKM, PSEN1, PTPN9, PTPRF, RHOB, RPS3A, SHH, SRD5A2, SYMPK, TICAM1, TLNRD1, TNFSF10, UQCRH, VCAM1, WASL, ZFYVE16

Column: pone.0056761.s009.xls-genesets-Unnamed_117
Genes (29): CXCL9, EGR4, FASLG, GFUS, HDAC2, IL7R, ITGB4, ITGB7, LYVE1, MAPK9, MFGE8, NHLH1, OGG1, OXTR, PCDHB11, PHKA1, PPARGC1A, PTPRA, PTPRM, PYGO1, RARRES2, RNASE4, RPS4X, TJAP1, TYROBP, UQCRQ, VAPA, VTN, ZFYVE9

Column: pone.0056761.s009.xls-genesets-Unnamed_118
Genes (26): ELF5, HDAC9, IL9, ITGB6, ITGB8, KHDRBS1, MET, NHLH2, OPRM1, P2RY1, PCDHB11, PHKA2, PPP1CA, PTPRB, PVR, PYGO2, RIGI, RNH1, RPS4Y1, SNW1, TJP1, TXN, ULBP1, VCAM1, VWF, YARS1

Column: pone.0056761.s009.xls-genesets-Unnamed_119
Genes (27): CD274, CXCR1, ELN, HOXB4, IL9R, ITGB7, KIF2C, KRAS, MKNK1, MLF1, NECTIN1, NINJ1, OXR1, PCDHB13, PHKA2, PPP1CB, PTPRC, RAC1, RPS5, RUNX1, SIGIRR, SMO, TJP2, TXN2, ULBP2, VEGFA, ZAN

Column: pone.0056761.s009.xls-genesets-Unnamed_120
Genes (27): CXCR2, EML4, HSPA9, IDO1, ITGB8, KITLG, LIMK2, MOAP1, MST1R, MYL6, NECTIN3, NINJ2, PCDHB13, PDGFA, PHKB, PPP1CC, PTPRD, RAC2, RPS6, SERPINC1, SNW1, SPARC, TXNDC2, ULBP3, VAPA, VWF, ZYX

Column: pone.0056761.s009.xls-genesets-Unnamed_121
Genes (27): CXCR3, EMP1, IGF1, INSR, ITGBL1, KIF15, MAP2K1, MTUS1, MYBBP1A, MYLK, NKX2-2, NME8, PCDHB13, PDGFB, PDGFRA, PHKG1, PPP1R3A, PTPRF, RAC3, RPS7, SDC1, SERPINE1, SPEN, SPP1, VAV1, XDH, YES1

Column: pone.0056761.s009.xls-genesets-Unnamed_122
Genes (25): CXCR4, EMP2, IHH, IRF1, JUP, KRT16, MAP2K2, MAP3K20, MVK, MYC, MYLK2, PCDHB14, PHKG2, PIP4K2B, PLA2G2D, PPP1R3B, PTPRG, RBX1, RPS7, SDC2, SERPINF1, STAT6, TGFB1, TXNDC5, VAV2

Column: pone.0056761.s009.xls-genesets-Unnamed_123
Genes (25): ANOS1, CXCR5, EMP3, IRF9, ITGA2, LAMA1, MAPK1, MYOD1, NLGN1, NLRP1, PAK1, PCDHB14, PLAT, PLCB1, PLCG2, PPP1R3C, PTPRH, RHOA, RPS8, SDC2, SH2D2A, SIGIRR, SUFU, TXNL1, VAV3

Column: pone.0056761.s009.xls-genesets-Unnamed_124
Genes (24): CXCR6, ENPEP, GLRX3, JAG1, JAK1, LAMP3, MAPK3, NARS1, NLGN2, NUCLEOLIN, PAK2, PCDHB14, PLCB2, PNKP, PPP1R3D, PTPRK, RHOU, RPS9, SDC3, SEPTIN5, SPHK1, SUPT6H, TLR2, ZAP70

Column: pone.0056761.s009.xls-genesets-Unnamed_125
Genes (24): CYFIP2, EPS15, JAG2, JAK2, L1CAM, LATS1, MATK, NDE1, NDRG1, NMUR2, PAK3, PCDHB16, PLCB3, PRKAA1, PRKCA, PTPRM, ROCK1, RPS9, SDC4, SPINK5, SVEP1, TEAD1, TLR3, UGDH

Column: pone.0056761.s009.xls-genesets-Unnamed_126
Genes (22): EPS8, JAK3, KDR, LGALS4, LGI1, NDUFA5, NFKB2, NOG, PAK4, PCDHB16, PLCB4, PPP1R15A, PRKAA2, PRL, PTPRN, ROCK2, RPSA, SELE, STAB1, TLE1, TLR4, UQCR11

Column: pone.0056761.s009.xls-genesets-Unnamed_127
Genes (23): EPO, ERBB2, JUN, KITLG, LGALS7, LMO1, MOS, NEK6, NGFR, NOTCH2, PAK6, PCDHB16, PLCD1, PPP3CA, PRKAB1, PTPRC, PTPRN2, RPSA, RUVBL1, SELL, STAB2, TLR9, WWOX

Column: pone.0056761.s009.xls-genesets-Unnamed_128
Genes (22): CCN4, ERBB4, JUNB, LIF, LOXL2, LRP1, MICAL1, MRAS, NFKBIA, NPAS1, PAK5, PCDHB2, PLCD3, PRDX2, PRKAB2, PTPRR, RAMP2, SELP, SENP2, TEK, TNF, UBA52

Column: pone.0056761.s009.xls-genesets-Unnamed_129
Genes (21): EREG, GDF5, LEP, LIFR, LPXN, LRPAP1, MSN, NIT1, NPAS2, PARVA, PCDHB2, PLCD4, PRDX5, PRKACA, PTPRZ1, RAMP3, SELPLG, SFRP1, TGFA, TNFRSF1B, WNT11

Column: pone.0056761.s009.xls-genesets-Unnamed_130
Genes (20): BCAM, ERF, HCAR3, LEPR, LIN28A, LY86, MYH10, NMT1, NPTX1, PARVB, PCDHB2, PLCD4, PRDX6, PRKACB, RRAGA, SFRP2, SIGLEC1, TGFB1, TNFRSF10A, ZIC2

Column: pone.0056761.s009.xls-genesets-Unnamed_131
Genes (20): CCR10, ETS1, LIF, MADCAM1, MYC, MYH14, NOL3, NOP56, NR2C2, PARVG, PCDHB3, PLCE1, PREX1, PRKACG, RPS6KA2, SAG, SFRP4, SPN, TGFB2, TNFRSF10B

Column: pone.0056761.s009.xls-genesets-Unnamed_132
Genes (21): EVI2A, GPR31, KAT8, LIFR, MAD1L1, MAEA, MYH9, NOL6, NR2E1, NT5E, PCDHB3, PDGFB, PLCG1, PRG3, PRKAG1, RPS6KB1, SFRP5, SIRPB1, TGFB3, TNFRSF10C, VCAM1

Column: pone.0056761.s009.xls-genesets-Unnamed_133
Genes (20): C5AR2, EVI5, FBXW4, KAT7, MAF, MAPRE1, MCAM, MYL1, NOLC1, NRCAM, OBSL1, PCDHB3, PDGFC, PLCG2, PRKAG3, PRKAR1B, RYK, SST, TGFBR1, TNFRSF10D

Column: pone.0056761.s009.xls-genesets-Unnamed_134
Genes (20): FABP3, HCAR1, KAT6A, MAPRE2, MFAP4, MPL, MYL3, NPM1, NRG1, ORMDL1, PCDHB4, PDGFD, PLCZ1, PRKAR1A, PRKCA, SIAH1, SSTR1, ST6GAL1, THBS1, TNFRSF11A

Column: pone.0056761.s009.xls-genesets-Unnamed_135
Genes (19): FABP6, HIF1A, KAT6B, MAS1, MFGE8, MYC, MYLK, NRP1, P4HB, PCDHB4, PDGFRA, PLN, PRKAR1B, PRKDC, SKI, SKP1, STC1, THBS2, TNFRSF11B

Column: pone.0056761.s009.xls-genesets-Unnamed_136
Genes (19): AFDN, FABP7, IL13, MATK, MYLK2, NANOG, NHERF1, NRP2, OSM, PCDHB4, PDGFC, PDGFRB, PPID, PRKAR2A, PRKG1, ST13, STC2, TIE1, TNFRSF12A

Column: pone.0056761.s009.xls-genesets-Unnamed_137
Genes (20): FANCL, IL16, MET, MMRN1, NCAM1, NCKAP1, NRXN3, NTF4, OSMR, PCDHB5, PDPK1, PEX26, PPP3CA, PRKAR2B, PRMT3, SMAD2, STK11, TACR3, TIE1, TNFRSF13B

Column: pone.0056761.s009.xls-genesets-Unnamed_138
Genes (20): FES, IL18, MIA, NCAM1, NCKAP1L, NES, NTF3, PCDHB5, PFDN1, PGF, PIAS1, PPP3CB, PRKCI, PRNP, SLC6A15, SMAD3, STK3, TACSTD2, TIMP1, TNFRSF13C

Column: pone.0056761.s009.xls-genesets-Unnamed_139
Genes (20): FGA, IL1A, MKI67, NEDD9, NEUROG2, NRAS, NTN1, NUFIP1, PCDHB5, PFKFB4, PIAS2, PIK3CA, PPP3CC, PRKCZ, PTGS2, SOX17, STK4, TIMP2, TNFRSF14, TNFRSF1B

Column: pone.0056761.s009.xls-genesets-Unnamed_140
Genes (20): FGB, IL4, MNAT1, NEO1, NGFR, NOTCH1, OSBP2, PAFAH1B1, PAK1, PCDHB6, PI4K2A, PIAS3, PIK3CB, PPP3R1, PRKX, RNF7, TBCC, TBXT, TIMP3, TNFRSF13B

Column: pone.0056761.s009.xls-genesets-Unnamed_141
Genes (19): CXCL8, FGF18, MNT, NID2, NOTCH2, PA2G4, PAK2, PAX2, PCDHB6, PIAS4, PIK3CD, PIM2, PRKACA, S100A10, TBL1X, TESK1, TNF, TNFRSF14, TNFRSF17

Column: pone.0056761.s009.xls-genesets-Unnamed_142
Genes (19): FGF2, MPL, NINJ1, NOTCH3, PAICS, PAK3, PAX3, PCDHB6, PIK3CA, PIK3CG, PIN4, PRKACB, PTPN1, SCARA3, TBL1XR1, TMPRSS2, TNFAIP2, TNFRSF18, TNFRSF25

Column: pone.0056761.s009.xls-genesets-Unnamed_143
Genes (20): CXCR2, FGF3, IL32, MS4A1, NOTCH4, PAK4, PAX5, PC, PCDHB9, PIK3CB, PIK3R1, PJA2, PRKACG, PTPRF, SCRT2, TBL1Y, TNFRSF12A, TNFRSF19, TRPV1, UBE2I

Column: pone.0056761.s009.xls-genesets-Unnamed_144
Genes (20): FGF5, LTB4R, MT3, NLGN3, NUMB, PAK6, PAX6, PCDHB9, PCOLCE2, PIK3CD, PIK3R1, PLAGL2, PRKCA, PYGB, RELT, SELENOS, TCF7, TDP2, TNFSF15, UBE2N

Column: pone.0056761.s009.xls-genesets-Unnamed_145
Genes (20): FGF6, IL27RA, MMP2, MTCP1, NPHS1, OC90, PAK5, PBX1, PIK3CG, PIK3R2, PLCD1, POU4F1, PRKCA, PYGL, SELENOP, TCF7L1, TNFRSF1A, TNNI2, TWNK, UCHL3

Column: pone.0056761.s009.xls-genesets-Unnamed_146
Genes (19): FGF7, MMP7, MYC, NRCAM, PARD6A, PBX3, PDGFB, PES1, PIK3R1, PIK3R3, PLOD2, POU6F2, PRKCB, PYGM, SERPINE1, TCF7L2, TNFRSF1B, TNNI3, USP4

Column: pone.0056761.s009.xls-genesets-Unnamed_147
Genes (18): FGF8, MYD88, OPCML, PARD6B, PBX4, PDGFRA, PFKM, PIK3R2, PIK3R5, PPP1R11, PRKCG, RAF1, SFTPA1, SLIT2, TLE1, TNFRSF21, TNNT1, USP5

Column: pone.0056761.s009.xls-genesets-Unnamed_148
Genes (17): FGF9, NAB2, NFKB1, PARD6G, PDGFRB, PHB1, PIK3R3, PIP5K1C, PPP1R3C, PRKX, RAPGEF1, SGK2, SPOCK1, TLE2, TNFRSF25, USP6, VEGFA

Column: pone.0056761.s009.xls-genesets-Unnamed_149
Genes (15): CEP43, NDP, PF4, PFN1, PHF1, PIK3R5, PPP1CA, PRODH, RHEB, SHC1, SPOCK2, TLE3, TNFRSF4, VEGFA, VHL

Column: pone.0056761.s009.xls-genesets-Unnamed_150
Genes (18): CD40, DCHS1, FGG, NPY, PDGFA, PFN2, PIM1, PLAU, PPBP, PPP1CB, PSMD6, PTAFR, RHOQ, SIRT2, STAT3, TLE4, VEGFB, YES1

Column: pone.0056761.s009.xls-genesets-Unnamed_151
Genes (16): FAS, NR6A1, PCDHA3, PDGFB, PFN3, PLEC, PPP1CB, PRL, PTGER1, PTPN12, RPS6, SLC6A6, THBS1, TP53, VEGFC, VEGFD

Column: pone.0056761.s009.xls-genesets-Unnamed_152
Genes (17): AGGF1, FLT1, NUDC, PCDHB1, PDGFRA, PFN4, PMM2, PPP1CC, PRLR, PTGER3, PTPRU, RGS13, RPS6KB1, SLC7A1, TNFRSF6B, VANGL1, YWHAH

Column: pone.0056761.s009.xls-genesets-Unnamed_153
Genes (14): CD27, FLT3, OSM, PCDHB11, PIK3CA, PIWIL2, PPP1R12A, PTGFR, PTPN11, RAB2A, RGS3, RPS6KB2, SLC7A2, VANGL2

Column: pone.0056761.s009.xls-genesets-Unnamed_154
Genes (15): AIMP1, FLT3LG, OSMR, PCDHB12, PIK3CB, PNPT1, POU5F1, PRKCA, PTK2B, PTPN6, RAB42, SH2B2, SOD1, TNFRSF8, WIF1

Column: pone.0056761.s009.xls-genesets-Unnamed_155
Genes (13): CCN4, FLAD1, FRK, PCDHB14, PIK3CD, PPP2R3B, PRKCA, RALGDS, SDF2, SHC1, SOCS1, SOD2, TNFRSF9

Column: pone.0056761.s009.xls-genesets-Unnamed_156
Genes (15): CCN5, FSCN1, PCDHB15, PCNA, PDP1, PIK3CG, PRKCB, PRKCI, RDH14, RYR1, SHC2, SLIT2, SOCS2, SOD3, VEGFA

Column: pone.0056761.s009.xls-genesets-Unnamed_157
Genes (13): CYTH2, FTH1, PCDHB2, PDAP1, PIK3R1, PRKCG, PROM1, RER1, RYR2, SHC3, SOCS3, SPARC, WNT1

Column: pone.0056761.s009.xls-genesets-Unnamed_158
Genes (14): FZD3, PCDHB3, PIK3R1, PROX1, PTEN, RABEPK, RFX3, RYR3, SHC4, SOCS4, SRXN1, TLR2, TUSC2, WNT10A

Column: pone.0056761.s009.xls-genesets-Unnamed_159
Genes (13): CD274, GAB1, GPRC5A, PCDHB4, PIK3R2, PSEN1, PTK2, RHBDD3, SLC25A4, SOCS5, TFRC, TLR4, WNT10B

Column: pone.0056761.s009.xls-genesets-Unnamed_160
Genes (14): GAS1, PCDHB6, PDGFA, PIK3R3, PSEN2, PXN, RCL1, RHOF, SLC25A5, SLC2A4, SOCS6, TGFB1, TNF, WNT11

Column: pone.0056761.s009.xls-genesets-Unnamed_161
Genes (14): GAS6, PDGFRA, PIK3R5, PKP4, PTEN, RAC1, RHBDF1, RIPK4, SLC25A6, SOCS1, SOS1, TIMP1, TNFRSF1A, WNT16

Column: pone.0056761.s009.xls-genesets-Unnamed_162
Genes (13): GCG, PDZK1, PIP5K1A, PLXNC1, RAC1, RNF146, RPP40, SLC8A1, SOCS2, SOS2, TNF, TNFSF14, WNT2

Column: pone.0056761.s009.xls-genesets-Unnamed_163
Genes (12): GFER, PEMT, PIP5K1B, PNN, RAC1, RAC2, SLC8A2, SOCS3, SPRED1, TNFRSF1A, TREM1, WNT2B

Column: pone.0056761.s009.xls-genesets-Unnamed_164
Genes (14): FAS, GLP2R, PIM2, PIP5K1C, RAC2, RAC3, RPS27L, RRP9, SEPTIN5, SLC8A3, SOCS6, SPRED2, TREM2, WNT3

Column: pone.0056761.s009.xls-genesets-Unnamed_165
Genes (14): EXOSC5, FERMT2, GML, PIP4K2A, PPFIBP1, RAC3, RB1, RYBP, SORBS1, SPHK1, SPRY1, TPO, VHL, WNT3A

Column: pone.0056761.s009.xls-genesets-Unnamed_166
Genes (12): GNRH1, PIP4K2B, PLK1, PSORS1C1, RAF1, RHOA, RUNX1, SOS1, SPRY2, TROAP, WNT4, XCL1

Column: pone.0056761.s009.xls-genesets-Unnamed_167
Genes (12): GPC4, PIP4K2C, PRDM4, PSTPIP1, RAP1A, RHOB, SAT1, SOS2, SPRY3, TACR1, TTN, WNT5A

Column: pone.0056761.s009.xls-genesets-Unnamed_168
Genes (13): GPNMB, MSMO1, PIKFYVE, PRDX1, PTK2B, RAP1B, RHOC, SPRY4, SREBF1, TACR2, TXNRD1, UTP14A, WNT5B

Column: pone.0056761.s009.xls-genesets-Unnamed_169
Genes (14): GRN, PPP1CA, PRG4, RAPGEF1, SCD, SERPINB1, SHH, SIRPA, STAM, TACR3, TRIP10, TXNRD2, WNT6, XCR1

Column: pone.0056761.s009.xls-genesets-Unnamed_170
Genes (13): GRPR, PPP1CB, PRKCA, PTPRF, RELN, SDCBP, SFXN4, SLC2A1, STAM2, TBXA2R, TSC1, TYR, WNT7A

Column: pone.0056761.s009.xls-genesets-Unnamed_171
Genes (13): GSPT1, PPP1CB, PRKD1, PTPRU, RHOA, SERBP1, SLC12A8, SNAI1, STAT1, TNNC1, TSC2, VCAM1, WNT7B

Column: pone.0056761.s009.xls-genesets-Unnamed_172
Genes (12): HDGF, PPP1CC, PRL, RAB13, ROCK1, SERGEF, SLC19A1, SNAI2, STAT2, TNNC2, VEGFA, WNT8A

Column: pone.0056761.s009.xls-genesets-Unnamed_173
Genes (11): HDGFL3, PPP1R12A, RAC1, ROCK2, SERPINE1, SLC29A2, SNAI3, STAT3, TRHR, WNT8B, ZNF2

Column: pone.0056761.s009.xls-genesets-Unnamed_174
Genes (10): HELLS, PPP1R12B, PTCH1, RS1, SERTAD2, SLC6A8, SOX1, STAT4, TRPC1, WNT9A

Column: pone.0056761.s009.xls-genesets-Unnamed_175
Genes (11): HGS, PTEN, PTK2, SESN2, SHC1, SLITRK6, SORBS3, SOX2, STAT5A, TTN, WNT9B

Column: pone.0056761.s009.xls-genesets-Unnamed_176
Genes (9): PTHLH, PXN, SCARB2, SGCE, SHC2, SMTN, SOX3, STAT5B, VDAC1

Column: pone.0056761.s009.xls-genesets-Unnamed_177
Genes (10): HTR1A, PYY, RAC1, SDC2, SHC3, SIRPA, SMURF1, SPP1, STAT6, VDAC2

Column: pone.0056761.s009.xls-genesets-Unnamed_178
Genes (6): RAC1, SHC4, SORD, STAU1, TPO, VDAC2

Column: pone.0056761.s009.xls-genesets-Unnamed_179
Genes (6): RAC1, SORL1, SOS1, STAU2, TSLP, VDAC3

Column: pone.0056761.s007.xls-ECMlist-Table_S1_ECM_gene_list
Caption: (transglutaminases and enzymes involved in carbohydrate and hyaluronic acid metabolism), and 40 enzyme inhibitors (**Table S1**)  ECM gene list. (XLS)  Click here for additional data file
Genes (696): ACE, ACE2, ADAM10, ADAM11, ADAM12, ADAM15, ADAM17, ADAM18, ADAM19, ADAM2, ADAM20, ADAM21, ADAM22, ADAM23, ADAM28, ADAM29, ADAM30, ADAM32, ADAM33, ADAM7, ADAM8, ADAM9, ADAMDEC1, ADAMTS1, ADAMTS10, ADAMTS12, ADAMTS13, ADAMTS14, ADAMTS15, ADAMTS16, ADAMTS17, ADAMTS19, ADAMTS2, ADAMTS20, ADAMTS3, ADAMTS4, ADAMTS6, ADAMTS7, ADAMTS8, ADAMTS9, ADAMTSL1, ADAMTSL2, ADAMTSL3, ADAMTSL4, ADAMTSL5, ADIPOQ, ADRM1, AGT, ALCAM, AMELX, AMELY, APP, ATL1, BCAN, BGN, BST1, BST2, CD164, CD209, CD300A, CD36, CD44, CD47, CD6, CD9, CDH1, CDH10, CDH11, CDH12, CDH13, CDH15, CDH16, CDH17, CDH18, CDH19, CDH2, CDH20, CDH22, CDH23, CDH24, CDH26, CDH3, CDH4, CDH5, CDH6, CDH7, CDH8, CDH9, CDHR1, CDHR2, CDHR5, CEACAM1, CEACAM19, CEACAM21, CEACAM3, CEACAM4, CEACAM5, CEACAM6, CEACAM7, CEACAM8, CELA1, CELA2A, CELA2B, CELA3A, CELA3B, CELSR1, CELSR2, CELSR3, CERCAM, CERT1, CHL1, CHMP1A, CHPF, CHST1, CHST10, CHST11, CHST12, CHST13, CHST2, CHST3, CHST4, CHST5, CHST6, CHST7, CHST8, CHST9, CHSY1, CIB1, CIB2, CIB3, CIB4, CLMP, CLU, CNTN1, CNTN2, CNTN3, CNTN4, CNTN5, CNTN6, CNTNAP1, CNTNAP2, CNTNAP3, CNTNAP3B, CNTNAP4, CNTNAP5, COL10A1, COL11A1, COL11A2, COL12A1, COL13A1, COL14A1, COL15A1, COL16A1, COL17A1, COL18A1, COL19A1, COL1A1, COL1A2, COL20A1, COL21A1, COL22A1, COL23A1, COL24A1, COL25A1, COL27A1, COL2A1, COL3A1, COL4A1, COL4A2, COL4A3, COL4A4, COL4A5, COL4A6, COL5A1, COL5A2, COL5A3, COL6A1, COL6A2, COL6A3, COL7A1, COL8A1, COL8A2, COL9A1, COL9A2, COL9A3, COLQ, COMP, CORIN, CPA3, CPD, CPE, CPM, CPN1, CPN2, CPQ, CPXM1, CPXM2, CSGALNACT1, CSGALNACT2, CSPG4, CSPG5, CTHRC1, CTSB, CTSC, CTSD, CTSE, CTSF, CTSG, CTSH, CTSK, CTSL, CTSO, CTSS, CTSV, CTSW, CTSZ, DAG1, DCN, DPP10, DPP4, DPP6, DPP9, DSCAM, DSCAML1, ECM1, EFEMP1, EFEMP2, EIF6, ELANE, ELN, EMILIN1, EMILIN2, ENPEP, EPYC, ESAM, FAM234A, FANK1, FBLN1, FBLN2, FBLN5, FBN1, FBN2, FBN3, FCN1, FCN2, FCN3, FLRT1, FLRT2, FLRT3, FN1, FSD1, GPC1, GPC2, GPC3, GPC4, GPC5, GPC6, GZMA, GZMB, GZMH, GZMK, GZMM, HABP2, HABP4, HAPLN1, HAPLN2, HAPLN3, HAPLN4, HAS1, HAS2, HAS3, HMMR, HPN, HSPG2, HTRA1, HTRA3, HYAL1, HYAL2, HYAL3, HYAL4, IBSP, ICAM1, ICAM2, ICAM3, ICAM4, ICAM5, IGDCC3, IMMP1L, IMMP2L, IMPG1, IMPG2, ISM2, ITFG1, ITFG2, ITGA10, ITGA11, ITGA2, ITGA2B, ITGA3, ITGA4, ITGA5, ITGA6, ITGA7, ITGA8, ITGA9, ITGAD, ITGAE, ITGAL, ITGAM, ITGAV, ITGAX, ITGB1, ITGB1BP1, ITGB1BP2, ITGB2, ITGB3, ITGB3BP, ITGB4, ITGB5, ITGB6, ITGB7, ITGB8, ITGBL1, ITIH4, KEL, KLK1, KLK10, KLK11, KLK12, KLK13, KLK14, KLK15, KLK2, KLK3, KLK4, KLK5, KLK6, KLK7, KLK8, KLK9, KLKB1, L1CAM, LAMA1, LAMA2, LAMA3, LAMA4, LAMA5, LAMB1, LAMB2, LAMB3, LAMB4, LAMC1, LAMC2, LAMC3, LMLN, LONP1, LONRF2, LONRF3, MADCAM1, MARCO, MASP1, MASP2, MATN1, MATN2, MATN3, MATN4, MBTPS2, MCAM, MGP, MME, MMEL1, MMP1, MMP10, MMP11, MMP12, MMP13, MMP14, MMP15, MMP16, MMP17, MMP19, MMP2, MMP20, MMP21, MMP23B, MMP24, MMP25, MMP26, MMP27, MMP28, MMP3, MMP7, MMP8, MMP9, NAALAD2, NAALADL1, NCAM1, NCAM2, NCAN, NETO1, NETO2, NID1, NID2, NMRK2, NRCAM, NRP1, NRP2, NRXN1, NRXN2, NRXN3, NTN1, NTN3, NTN4, NTNG1, NTNG2, OGA, OMA1, OPCML, OSGEP, OSGEPL1, P3H1, PAMR1, PAPLN, PCDH1, PCDH10, PCDH11Y, PCDH12, PCDH15, PCDH17, PCDH18, PCDH19, PCDH20, PCDH7, PCDH8, PCDH9, PCDHA1, PCDHA10, PCDHA11, PCDHA12, PCDHA13, PCDHA2, PCDHA3, PCDHA4, PCDHA5, PCDHA6, PCDHA7, PCDHA8, PCDHA9, PCDHAC1, PCDHAC2, PCDHB1, PCDHB10, PCDHB11, PCDHB12, PCDHB13, PCDHB14, PCDHB15, PCDHB16, PCDHB2, PCDHB3, PCDHB4, PCDHB5, PCDHB6, PCDHB7, PCDHB8, PCDHB9, PCDHGA1, PCDHGA10, PCDHGA11, PCDHGA12, PCDHGA2, PCDHGA3, PCDHGA4, PCDHGA5, PCDHGA6, PCDHGA7, PCDHGA8, PCDHGA9, PCDHGB1, PCDHGB2, PCDHGB3, PCDHGB4, PCDHGB5, PCDHGB6, PCDHGB7, PCDHGC3, PCDHGC4, PCDHGC5, PCOLCE, PCOLCE2, PECAM1, PGLYRP1, PGLYRP2, PGLYRP3, PGLYRP4, PHEX, PIGP, PIGQ, PLXDC1, PLXDC2, PLXNA1, PLXNA2, PLXNA3, PLXNA4, PLXNB1, PLXNB2, PLXNB3, PLXNC1, PLXND1, PREP, PREPL, PRG2, PRG3, PRG4, PRSS1, PRSS12, PRSS16, PRSS2, PRSS21, PRSS22, PRSS23, PRSS27, PRSS3, PRSS33, PRSS35, PRSS36, PRSS50, PRSS55, PRSS8, RNPEP, ROBO1, ROBO2, ROBO3, ROBO4, SDC2, SDC4, SDF2, SELE, SELL, SELP, SELPLG, SEMA3A, SEMA3B, SEMA3C, SEMA3D, SEMA3E, SEMA3F, SEMA3G, SEMA4A, SEMA4B, SEMA4C, SEMA4D, SEMA4F, SEMA4G, SEMA5A, SEMA5B, SEMA6A, SEMA6B, SEMA6C, SEMA6D, SEMA7A, SERBP1, SERPINA1, SERPINA10, SERPINA12, SERPINA2, SERPINA3, SERPINA4, SERPINA5, SERPINA6, SERPINA7, SERPINA9, SERPINB1, SERPINB10, SERPINB11, SERPINB12, SERPINB13, SERPINB2, SERPINB3, SERPINB4, SERPINB5, SERPINB6, SERPINB7, SERPINB8, SERPINB9, SERPINC1, SERPIND1, SERPINE1, SERPINE2, SERPINF1, SERPINF2, SERPING1, SERPINH1, SERPINI1, SERPINI2, SGCA, SGCB, SGCD, SGCE, SGCG, SGCZ, SIGLEC1, SIGLEC10, SIGLEC11, SIGLEC16, SIGLEC5, SIGLEC6, SIGLEC7, SIGLEC8, SIGLEC9, SLIT1, SLIT2, SLIT3, SLITRK1, SLITRK2, SLITRK3, SLITRK4, SLITRK5, SLITRK6, SMC3, SMOC2, SNED1, SPAM1, SPARC, SPARCL1, SPART, SPG21, SPG7, SPOCK1, SPOCK2, SPOCK3, SPON1, SPON2, SPPL2A, SPPL2B, SPPL2C, STAG1, STAG3, STIM1, STIM2, TGM1, TGM2, TGM3, TGM4, TGM5, TGM6, TGM7, THBS1, THBS2, THBS3, THBS4, THSD4, TIMP1, TIMP2, TIMP3, TIMP4, TMPRSS11B, TMPRSS11D, TMPRSS11E, TMPRSS12, TMPRSS13, TMPRSS15, TMPRSS2, TMPRSS3, TMPRSS4, TMPRSS5, TMPRSS6, TNC, TNN, TNR, TNXB, TSPAN1, TSPAN10, TSPAN12, TSPAN13, TSPAN14, TSPAN15, TSPAN16, TSPAN17, TSPAN18, TSPAN2, TSPAN3, TSPAN31, TSPAN32, TSPAN33, TSPAN4, TSPAN5, TSPAN6, TSPAN7, TSPAN8, TSPAN9, VCAM1, VCAN, VTN, VWF, XPNPEP2
